Paper: PMC5340940
Gene lists read by software from the paper's tables and supplementary files (Rummagene). Names were converted to human gene symbols, whatever the organism studied; row order is not kept.

Column: SCI2017-9289213.nxml--Gene_name
Caption: at least 1 kbp so that genomic DNA contamination is of no concern (see **Table 2**)  List of primers used for RT-qPCR experimentsGUSBTERTLEPPPARGRUNX2ALPLSOX9COL2A1ACAN
Genes (9): SOX9, ALPL, ACAN, PPARG, RUNX2, COL2A1, LEP, TERT, GUSB
